Paper: PMC5638653
Source: Rummagene, which extracts columns of genes from supplementary tables. Genes are given as human symbols even where the study used another organism, and not in the table's order.

Column: v1.xml-Table_1-Gene_symbol
Genes (32): ANKRD1 APOC2 BHLHE40 BHLHE41 CD9 CDCA7 CTHRC1 DES FABP4 FGL2 HR JUN KLHDC10 LRRFIP1 MAOA MT1A MT2A NRK PDK4 PEG10 PEG3 RAMP1 RPS24 SAA1 SAMD4A SMOC2 THBS1 TMOD1 TNFRSF13C TP53INP2 TRIB1 ZNF875

Column: v1.xml-Table_2-Upstream_regulator
Genes (17): CD40LG CDKN2A CEBPA CTNNB1 EDN1 FOS HIF1A IL1B IL2 MYC NR3C1 NUPR1 PDX1 RB1 RELA TNF TNFSF11

Column: v1.xml-Table_3-Symbol
Genes (51): ASF1B AZGP1 CA11 CALM1 CCNB2 CDCA7 CDK1 CDKN1C CENPH CTHRC1 DLGAP5 EML1 FNDC5 FZD2 HMGA1 HMGN1 KCNAB2 KLHDC10 KNTC1 LMNB2 MARCKS MYBL2 NCAPG NDUFA2 NNAT NRK NRM PEG10 PEG3 PIK3R2 PTGFRN RAD54L RASL11B RBP1 RMI2 RPS24 RRM2 SDC3 SFRP4 SKA1 SKP2 SLC2A8 SOX4 TNFRSF13C TRIO TYMS TYRO3 UNC119 ZNF532 ZNF704 ZWINT

Column: v1.xml-Table_4-Symbol
Genes (41): ACSL4 ANKRD1 APOC2 ATG2A BHLHE40 BHLHE41 CD53 CD9 CHI3L1 CXCL16 CXCL8 DES FABP4 FGL2 HR IER3 IGFBP3 JUN KIAA1671 LCP1 LRRFIP1 MAOA MITF MT1A MT2A MYOC PDE4B PDK4 PLAUR RAMP1 RELB RERE SAA1 SAMD4A SMOC2 TGFBR2 THBS1 TMOD1 TP53INP2 TRIB1 ZNF875

Column: v1.xml-Table_5-Gene_symbol
Genes (12): ACSL4 AZGP1 BHLHE40 CD9 CDKN1C DES IER3 IGFBP3 JUN MAOA PDE4B PDK4
